Paper: PMC10947054
Gene lists read by software from the paper's tables and supplementary files (Rummagene). Names were converted to human gene symbols, whatever the organism studied; row order is not kept.

Column: ANDR-11-1245.nxml-TABLE_1-Factor
Genes (41): CCL11, CCL2, CCL27, CCL3, CCL4, CCL5, CCL7, CSF1, CSF2, CSF3, CXCL1, CXCL10, CXCL11, CXCL12, CXCL5, CXCL6, CXCL8, CXCL9, FST, IFNG, IL10, IL11, IL13, IL15, IL16, IL17A, IL18, IL1A, IL1B, IL2, IL33, IL37, IL4, IL5, IL6, IL7, IL9, LIF, LTA, TNF, TNFSF10

Column: ANDR-11-1245.nxml-TABLE_2-Unnamed_0
Genes (19): CCL2, CCL4, CSF2, CSF3, CXCL8, IFNG, IL10, IL11, IL13, IL17A, IL18, IL1A, IL1B, IL2, IL4, IL5, IL6, IL7, TNF

Column: ANDR-11-1245.nxml-TABLE_3-Cytokine
Genes (15): CCL2, CSF2, CSF3, CXCL8, IFNG, IL10, IL11, IL17A, IL18, IL1B, IL2, IL4, IL6, IL7, TNF

Column: ANDR-11-1245-s003.pdf-0-IL4
Genes (22): CCL11, CCL27, CCL3, CCL5, CCL7, CSF1, CSF2, CSF3, FST, GDF15, IL13, IL15, IL16, IL33, IL5, IL7, IL9, LIF, LTA, TGFB1, TGFB2, TGFB3

Column: ANDR-11-1245-s003.pdf-1-C-X-C_chemokine_ligands_CXCL
Genes (5): CXCL10, CXCL11, CXCL12, CXCL6, CXCL9

Column: ANDR-11-1245-s003.pdf-3-Unnamed_0
Genes (21): CCL11, CCL2, CCL27, CCL3, CCL4, CCL5, CCL7, CSF1, CSF2, CSF3, CXCL1, CXCL10, CXCL11, CXCL12, CXCL5, CXCL6, CXCL8, CXCL9, LTA, TNF, TNFSF10

Column: ANDR-11-1245-s001.docx-1-Factor; ANDR-11-1245-s001.docx-2-Factor
Genes (45): CCL11, CCL2, CCL27, CCL3, CCL4, CCL5, CCL7, CSF1, CSF2, CSF3, CXCL1, CXCL10, CXCL11, CXCL12, CXCL5, CXCL6, CXCL8, CXCL9, FST, GDF15, IFNG, IL10, IL11, IL13, IL15, IL16, IL17A, IL18, IL1A, IL1B, IL2, IL33, IL37, IL4, IL5, IL6, IL7, IL9, LIF, LTA, TGFB1, TGFB2, TGFB3, TNF, TNFSF10
